Paper: PMC10181934
Source: Rummagene, which extracts columns of genes from supplementary tables. Genes are given as human symbols even where the study used another organism, and not in the table's order.

Column: 41588_2023_1379_MOESM3_ESM.xlsx-Table_2-Unnamed_14
Caption: with standard MLMA testing of variants imputed using the Haplotype Reference Consortium (HRC) and UK**1**  Table 1. Resampling-based tests of subsets of HRC-imputed and ARG-Needle-inferred ARG variants against random phenotypes. Table 2. Approximately independent ARG signals with MAF < 0.1% (N = 134) from association of quantitative traits in 337 K UK Biobank individuals, along with the best partner according to LD in whole-exome sequencing (WES) data of 138 K UK Biobank individuals. Table 3. Approximately independent imputation signals with MAF < 0.1% (N = 64) from association of quantitative traits in 337 K UK Biobank individuals, along with the best partner according to LD in whole-exome sequencing (WES) data of 138 K UK Biobank individuals. Table 4. Approximately independent ARG signals with 0.1% ≤ MAF < 1% (N = 103) from association of quantitative traits in 337 K UK Biobank individuals, along with the best partner according to LD in whole-exome sequencing (WES) data of 138 K UK Biobank individuals. Table 5. Approximately independent imputation signals with 0.1% ≤ MAF < 1% (N = 100) from association of quantitative traits in 337 K UK Biobank individuals, along with the best partner according to LD in whole-exome sequencing (WES) data of 138 K UK Biobank individuals
Genes (37): ABCA1, ACACB, ALPL, APOB, ASGR1, CBL, CETP, DLG4, ECE1, EXOC3L4, FGA, FGF8, GDF7, GFI1B, GOT1, GP9, GPLD1, HTRA1, IQGAP2, ITGA2B, LIPC, LPL, NDEL1, NSUN6, PCSK9, PEAR1, PKD1L3, PLIN1, PSD3, RIPOR2, SCARB1, SIDT2, SLC30A10, SRSF10, STK38, TAS1R2, VWF

Column: 41588_2023_1379_MOESM3_ESM.xlsx-Table_3-Unnamed_15
Genes (29): ABCA1, ACOT13, ALDH5A1, ALPL, APOB, ATAD2B, CEP164, CETP, CKAP5, CRISPLD2, CUBN, EXOC3L4, GBF1, GOT1, GP9, GPLD1, HTRA1, IQGAP2, LIPC, LOXL4, LPL, OR2B3, PCSK9, PDE3B, RIPOR2, SCARB1, SELENON, SOS2, ZFAT

Column: 41588_2023_1379_MOESM3_ESM.xlsx-Table_4-Unnamed_14
Genes (51): AHCY, ALDH5A1, ALOXE3, ALPL, ANKS1A, ANO5, APOC3, ARMC10, ASGR2, BIN2, C4orf54, CAVIN2, CD300LG, CETP, CRISPLD2, DENND2C, DLG4, DOCK10, DOCK8, EIF4G3, FBN2, FYCO1, GFI1B, GPLD1, HIP1R, INTS10, IQGAP2, KALRN, LIPC, LIPG, LPL, M1AP, MROH2A, NBPF3, PAFAH1B2, PDE3B, PYROXD1, SCMH1, SCUBE3, SLC22A3, SLCO1A2, SLCO1C1, SPTBN5, ST8SIA1, ST8SIA6, TNFRSF13B, TNRC6A, TRIM64C, TRPM8, USP48, ZNF800

Column: 41588_2023_1379_MOESM3_ESM.xlsx-Table_5-Unnamed_15
Genes (53): ABCA1, ACACB, ALDH18A1, ALDH5A1, APOB, APOC3, ARMC10, ASGR1, ASGR2, ASXL1, CAVIN2, CD300LG, CETP, DENND2C, DGKD, DLG4, DOCK10, DOCK8, DTL, EIF4G3, FBN2, FGFR3, FKBP9, GFI1B, GPLD1, GYG1, HAPLN3, IQGAP2, KALRN, LIPC, LIPG, M1AP, NUP93, PAFAH1B2, PHC3, PTPN14, PYROXD1, SCMH1, SCUBE3, SLC22A3, SLC30A10, SLC39A12, SLCO1C1, ST8SIA6, STC2, SYN2, TLR1, TM9SF4, TNRC6A, TRAFD1, TRIM64C, XDH, ZNF800
